Paper: PMC12235691
Source: Rummagene, which extracts columns of genes from supplementary tables. Genes are given as human symbols even where the study used another organism, and not in the table's order.

Column: pr5c00148_si_002.xlsx-Supplementary_Table_1-Unnamed_2
Genes (1302): ADAMTSL1, OAF, CFHR2, SULT2A1, FCRL1, ITIH3, LEFTY2, C11orf68, TXNDC15, TNFRSF1A, APLP2, CBLN1, LRP4, HMG20A, EGLN1, IGF2R, TPSB2, C1orf56, ATRN, CTSD, PAM, NUDT2, PSG7, C1QTNF9, FKBP4, CCDC134, OXT, EBI3, PXDN, SHH, EPO, CRP, DEF6, CHGB, APCDD1, LMAN2, ALDH2, ACAA1, AKR1C3, CRADD, ASL, PLA2G2A, NUDT12, ACY1, HGD, A4GALT, AMY2B, DPT, PDGFRL, CPA4, C9, TMEM106B, TAC1, LHB, CD274, CRIPTO, SERPINA10, GBP1, FSTL3, LCP1, ENPEP, ANXA2, IL2RB, B4GALT2, ITPA, UPP1, SERPINA5, ENTPD5, FKBP1B, MMP1, LILRB1, PTK7, MYOC, CPB2, ITPKA, KCNAB2, CACYBP, IL6ST, HDGFL3, YEATS4, POGLUT3, DLL4, GUCA2B, IL1R1, BPHL, PSG4, CNRIP1, PCYOX1, TTL, OLA1, CTSE, SELL, PTPRS, KREMEN1, FOLR3, ST3GAL6, SIGLEC5, MAGI2, CCL21, FAM171B, SIGLEC9, FUT8, DOK2, ULK3, B3GALT6, DHX58, TNFAIP8, IL5RA, ARPC1B, KLK8, CNTN1, DTD1, C1QTNF5, SCG3, CXCL11, CX3CL1, SCO2, MAPK13, AKR7A2, AFM, REG4, ROR1, FH, CHGA, CD200R1, CSF2RB, GMPR, PBRM1, DPEP2, NAXE, ANGPTL1, GGPS1, CLN5, PKP2, SH3BP2, HGF, CHMP2B, ACYP2, PLXND1, CD46, CPZ, SFRP1, DDX19A, NT5C, NT5C3B, ADH7, DTYMK, NT5DC3, PGLYRP1, GM2A, FCGR2B, SMPDL3A, HP, SLITRK3, CTSB, CAT, CD248, TPST2, CTSH, SWAP70, CYB5D2, SNX8, GATM, PTPN9, ACAN, TRIL, TXNDC5, ACBD7, PIANP, PCSK7, ALPG, GDF15, IGFBP7, GPC1, CAMP, SV2A, GCDH, IDI2, RAB6B, PDGFRB, CST3, OPCML, EGFR, BPNT1, HADH, SULT1A3, SEMA6A, NEK7, ALOX15B, GZMK, NT5C2, CRHBP, IFNLR1, POLM, THBS2, SNPH, BTNL9, CLEC11A, LRIG3, SEMA3G, PSG9, DARS2, PRDX1, RGMB, PPID, CXCL6, GFRAL, IDH1, CHL1, GLUL, ANG, TIE1, TP53I3, KLK7, NDRG3, ACAT1, DARS1, ADIPOQ, MFAP4, MDK, ESM1, OSMR, PPIE, LDHB, IL17RA, GUSB, ALDH3A1, MTRF1L, MAPK3, GSS, ABLIM3, FAIM, PLAU, ENPP5, NUDT5, CD244, XRCC4, ACP1, ART3, SHMT1, TMEM132B, LGALS2, EFNA5, KL, ERAP1, SNUPN, CST7, TAPBP, ASIP, FCGR2A, AGRP, RARRES2, CASP3, RRBP1, ARSB, SLAMF6, MANF, RNASET2, SMPD1, SH3BGRL3, NQO1, FCGR3A, BDH2, TNFRSF1B, DLD, STARD5, ABHD10, ADM2, TREM1, CFHR1, EFS, WIF1, KLK11, PYGL, CRTAM, SIRPA, CFI, C1RL, ANXA5, CYTL1, EPHA10, VWF, DNAJC10, GNPDA1, PROC, CD8A, HIBCH, CXCL5, CHST4, GNRH2, NAP1L4, LILRB2, DDC, PDLIM4, PMM1, MGAT2, MANSC4, TBCE, RALB, MAN1C1, SPON1, MMP13, BMPER, VWC2, SERPINA9, SDCBP2, KLC1, MYDGF, DLL1, IGSF3, ANGPTL3, IL18R1, GCLM, GPNMB, LINGO1, MYZAP, DBI, BCAM, VEGFC, IL7R, SMAP1, SIGLEC6, F13B, IGDCC4, ICAM5, CADM1, MMP12, PMM2, LUM, FCER2, UGT1A1, SBDS, SCGB3A1, BIN1, FAM177A1, SERPINE2, PTPRU, PIGR, FGFR3, ITIH2, ATXN3, CFHR4, IGFLR1, TMEM132C, FOXO3, TSTD1, EPHA1, CAPG, RBP7, SERPINB1, ADH5, SEMA3C, GDF7, QDPR, RNPEP, FIS1, INHBC, PRSS22, TREML1, UGT1A6, SPINK7, SPHK2, ST3GAL1, ACADM, NISCH, CPM, ADAMTS4, PDGFC, COLEC12, SYT11, CFD, PENK, MCF2L, F11, RMDN1, HPGDS, C4BPA, CNTNAP2, C1S, CRYZ, KIR2DL3, RIDA, WFDC1, CRISP2, NAGLU, MFAP2, COLEC11, NPPB, AZGP1, SIAE, MVD, NCAM1, RIPK2, AHSG, UGDH, HSF1, CXCL12, HMG20B, EMILIN3, INPP5B, HBZ, SFRP4, MMP8, GSTM4, NRXN3, TNFRSF21, PPIC, ASGR1, TNFAIP6, HK2, RNASE4, SCIN, ANKRD27, LILRA6, B3GNT8, TIMD4, DKK3, PGM1, PDE5A, RETN, S100A2, SIGLEC14, ECI2, PLA2G7, BRSK2, IGFALS, SERPINA11, LRP11, TNFSF12, SORD, MASP1, FLRT2, THG1L, IL12RB1, CDCP1, STX7, NLGN2, ANGPTL4, GP1BA, RGMA, DCLK1, DAPK2, MTHFSD, TCN1, TNFAIP3, DBNL, CNTN2, FAM151A, CDH17, MAPK9, APOA4, SELE, SEMA4A, MAP2K1, C1QC, GRAMD1C, GUK1, ARG2, PIP, LRP12, FGG, APOE, PGLYRP3, MTPAP, TAGLN2, ADGRE2, SPON2, NCAN, ADA2, SPINK6, GSTT2B, ENPP2, ACAT2, CHKB, NPPA, LILRA4, FCRL4, ITIH1, CLMP, CCM2, AP2A2, SRI, CD59, PNKP, RRM2B, ARL3, NOTCH1, POSTN, FCN3, REG3G, B3GNT2, CCL17, FETUB, FAM234B, MGP, MANBA, EPHA4, ECM1, GP6, EPB41, ESD, VEGFA, MESD, DNAJB1, TREM2, TARS1, IDUA, ST13, C7, PCOLCE2, MAX, DNAJB14, DTX3L, CPNE1, ADH1A, CAMKK1, FGF2, SCARA5, MTHFD2, HAPLN1, LIMA1, PTN, SPINT3, LILRA5, CROT, PSMD9, LILRB3, DLK1, WARS1, KIRREL2, USP8, GSTM3, CRYGD, PCBD2, IGLL1, DDX19B, LRPAP1, MTFR1, GDI2, RNASE1, NRP2, AKR7A3, RSPO3, SOD3, SPINK4, CSRP1, NELL1, INHBA, BCHE, CA6, SERPINA1, NCAM2, KLK3, RAB2A, CCS, CXCL1, CHMP3, CD109, IL22RA2, TPSAB1, MSR1, SERPING1, FGFBP1, ATOX1, BCAN, GLCE, CCDC126, PTGFRN, PLAT, CLEC1B, CR2, CD5L, OLFML3, SPOCK3, AKR1C4, EPHB2, VNN2, LGALSL, IL17B, CDON, F10, DEFB1, TPP1, OLFM3, MPPED2, BPIFB1, GLIPR2, PF4V1, ADGRF5, NADK, EHBP1, CHI3L1, ICAM4, MATN3, SPINT2, PARK7, NAGK, IL22, NPW, CCN3, THSD1, PATE4, LRRTM4, NID2, FHIT, RNASE2, CCDC80, ERAP2, ASRGL1, ACP5, SEPSECS, ESAM, HAGH, PFKM, COL2A1, ABL2, NTN4, MFGE8, DNAJC17, ADSS1, NT5M, UNC45A, DECR2, S100A12, HEXB, PACSIN3, PPT1, ITLN1, IL27RA, GORAB, LGR5, TIRAP, CLIC5, ASAH2, ADH4, ERO1A, SARS2, HHIP, LIPN, F2, CD209, GZMM, HSPG2, UROD, DNAJB4, CNTN5, LYVE1, CHRD, PDCD5, PDCD6IP, IVD, UBASH3B, NMB, DPEP1, TMEM190, DNAJC27, RAP1GDS1, EIF1AD, CTSS, GC, NPTX2, B3GAT3, ALDH6A1, FABP1, LRRC15, KIAA1549L, HAVCR2, H6PD, PSMB1, COL6A3, SPARCL1, PDHX, PRSS27, BCAT2, PEBP1, GPC6, APCS, BTC, PRSS8, NFKB1, SPINK5, AOC1, GPX7, GSTA1, PROK2, PRSS2, PPCS, BTNL8, DLK2, PLXNB2, LCT, FAM162A, KRT5, FOLR2, TLE5, GREM1, CD68, SEZ6L, PILRA, CDHR5, PTPRJ, PROS1, HJV, PCSK9, PCOLCE, KLK10, ARSK, NHEJ1, ALDH3B1, REG1B, SLITRK5, ENO3, APOL1, LEPR, MET, DAPP1, EPHB1, THBS3, ICAM1, IMPA1, IL17RD, TGFBI, SEPTIN11, IHH, GHR, METTL24, SELENOW, COL28A1, S100A16, FJX1, HTN3, IL1R2, SLITRK6, IRAK4, COL11A2, PLEK, CLPS, DKKL1, CARHSP1, NDE1, QPCT, FAH, VASN, UCMA, CA8, CD14, PDCD1LG2, CD55, EGF, HOMER2, GSTO1, BID, CCN4, SNCA, PDGFRA, GRHPR, LYPD3, HRG, BET1L, TIMP3, QPCTL, GALNT16, AMIGO2, NUDT1, CFL2, GRPEL1, PF4, MMP10, CSGALNACT2, VIM, PAWR, SRA1, B4GALT1, IGFBP3, ATP1B2, SMOC1, FLII, TCL1A, GAPDH, CD72, TFPI2, HSD17B14, FAP, CYB5R2, TAGLN, CLEC4G, BPI, CDH5, S100A14, CPN2, DCTPP1, FOLH1, PGLYRP2, KLB, MPO, EVL, GPCPD1, S100A7, CHST11, AKR1A1, ITGA2, ISLR2, OLFM2, IL15RA, GPC5, CLEC3B, TWSG1, IL1RN, BTN3A3, MUC16, APOA1, QSOX2, BPNT2, PLAUR, CA13, MTHFD1, COLGALT1, IL1RAP, SAT2, CTRB2, PLXNC1, UBE2F, PGM2, FGR, CA3, POR, GSTM1, SRGN, CXCL9, MDGA1, MLN, FN1, CNPY3, EPHA5, DMKN, CNN1, MRE11, MSMP, NPTXR, CST4, DDT, UBLCP1, EDAR, SEMA7A, LGR4, MTHFS, KLK14, IL18RAP, PTHLH, ADAM23, FSTL1, TCN2, NSFL1C, NFU1, CLSTN1, LILRB5, ASPH, CD58, IRAG1, APOL3, SCUBE3, HSPB1, TXNDC12, PLXNA4, KPNA6, CRNN, FCRLB, PECR, LGALS8, CKMT2, CLSTN2, RECQL, EPHA2, KLK13, TNFRSF17, TLR1, LIFR, TRDMT1, REG3A, PMVK, NLGN1, ENO2, APMAP, LYPLAL1, RELT, EREG, AGFG1, SEMA5A, SAA2, GLO1, HS3ST3B1, RPS6KA1, STC1, GLRX2, BOLA3, CDKN1B, FRZB, THBS4, FGF9, IL36R, HPSE, MIF, A1BG, CSF1R, C1orf198, CST1, NDST1, SFTPB, EFEMP1, HS6ST3, BCL10, LY75, CXCL16, ENDOU, UNC5D, UST, PKLR, LY9, ARF4, VTA1, ALPP, CACNA2D3, PRCP, PSG5, KDR, TSG101, HEBP1, PDCD6, INHBB, OVCA2, SULT1C2, IGSF8, SHBG, ANTXR2, HSP90B1, CNTFR, AP1G2, S100A11, RPIA, TES, TAX1BP3, APOC3, SPP1, GNPNAT1, LRRC4C, TFRC, NCF1, NCR1, COL6A1, MRC1, REXO2, LECT2, CPQ, HAVCR1, NAE1, NEGR1, FYN, PPA2, LDLRAP1, LEAP2, PPFIA1, MSMB, FUT3, ENTPD6, PLA2R1, ITIH4, PLEKHA7, PPIL1, IL11RA, GMPR2, LGALS4, POFUT3, IL33R, PXYLP1, USP15, ACP6, PDK1, CREB3L4, LYZ, DEFB4A, PRG3, FGFR1, SERPINA4, GNMT, VTN, CTSO, NUDCD3, CD36, GAS6, MAN1A2, GLTPD2, RET, DPY30, PGP, GNLY, CRABP2, FKBP7, TNFSF14, SERPINA3, MAN2B2, MMP16, ENPP6, PPP1R14A, STX1A, HTATIP2, PEAR1, SPINT1, PCNP, XXYLT1, REN, C6, TRIM3, CA11, SEMA3E, PSG3, KYNU, WWOX, SPINK2, CHIT1, LSAMP, FBLN1, RNASE6, FAM3D, CBLIF, ANGPT1, SCARF1, ALKBH3, CPB1, NRP1, MAPK12, GNPTG, SLAMF7, PDGFD, SMOC2, SF3B4, DEFA5, MANEA, CDNF, LRP8, COLEC10, MPL, GCA, TGM3, BST1, SNX1, ADAM22, CST2, RBP1, MYORG, TXNL4B, ANGPT2, BOLA1, TMEM132D, SERPINH1, APOA5, PDE3A, DNAJB6, RNASE3, SH3BGRL2, CELA2A, PCSK2, FSTL4, DNPH1, PRTN3, UXS1, GGH, POFUT1, POMGNT2, STAT6, SEC22A, NTNG1, GLRX, LGALS3, NUCB1, CLEC12A, SNAP29, PNP, MLYCD, GRAP2, COMT, MFNG, RIGI, PLG, APOC1, SERPINF2, ARRB1, HMOX1, LMAN2L, TEC, ROBO2, PARVA, REG1A, SERPINF1, DNAJC30, NAGPA, PDE4A, IL6R, BDNF, TPST1, TBCB, FGL1, NEO1, CMBL, NTM, SIGLEC12, MMP19, FCMR, KNG1, ELANE, SERPINE1, MANSC1, PREP, VIT, LAMC2, CBL, ELMO1, PCSK1, NIT2, CST5, HS6ST1, ZFAND1, RBM17, GFRA2, ARHGAP45, SCUBE1, CRYBB1, MCL1, COMP, TREML2, CTRB1, LRIG1, HYAL1, SOSTDC1, CALCB, PLXNA1, CFHR5, F7, RSPO4, ADH1C, SDSL, MMP7, CD48, SERPINA12, LBP, RARRES1, GSTP1, ARHGEF25, TNFSF13B, ECI1, DUSP28, FER, PTPN7, DTD2, PPIH, TNFRSF19, MAD1L1, ISG15, ACOT13, MGAT4B, ALCAM, KYAT3, IL12B, PRKCSH, POGLUT1, TK2, NID1, COL10A1, TESC, HDGF, DNER, HINT1, B3GLCT, ACBD6, SIRPB1, RGS18, ARFIP1, SIRPG, SGK3, CD33, CCL25, GBP2, TEK, DNAJB11, FBLN5, LILRA2, NPL, SIGLEC7, MIA, GSR, HPCAL1, PCDH9, ESS2, TNR, FAM20B, SCARF2, ASF1A, PRPSAP2, ECH1, TIMP4, AMY2A, LAYN, APOBEC3G, GPD1, VWA1, LANCL1, RAB1A, RTN4IP1, MAPKAPK2, NMRAL1, CERT1, MCEE, NME4, ISOC1, MMAB, IGFBP1, NQO2, NAAA, CRELD1, PRSS57, ERBB3, SVIP, NT5E, LAP3, C1QTNF3, IL9, RTP4, CRLF1, CCL22, CPXM1, COCH, EGFLAM, SRL, GXYLT1, LAG3, PSAPL1, LYN, MATN2, BOC, SIRT3, PSMB4, FLRT3, CNTN4, LDHA, PDIA5, KLK12, RHOC, ROBO1, ENSA, C3, LOXL3, FCRL6, TMEM132A, AKR1B1, PLD3, WFIKKN1, NAPG, F5, FCRL3, TLR3, CHRDL2, CRISPLD2, PIP4K2A, ADH6, NTRK3, NTN1, PIK3CG, IL16, LGMN, RSPO1, CPOX, INSL5, HGFAC, CTSF, PMEL, TAPBPL, PLOD2, NUDT9, SELPLG, ETFA, TFPI, CHST12, CTF1, UNC5C, LTF, HLA-DQA2, SLIT2, SDF2L1, PLCG2, ACVRL1, HSD17B7, RTN4R, CREG1, MZB1, SIGLEC1, TGFBR3, IBSP, SAA4, GPN1, GKN2, XCL2, COL9A1, RPE

Column: pr5c00148_si_002.xlsx-Supplementary_Table_2-Unnamed_2
Genes (1877): PLXDC2, ACP6, ANGPTL2, UBE2L6, RBP2, PODXL2, DTYMK, TNFRSF10A, CD7, EIF5, CCL21, KIR2DL2, LILRB1, ENPEP, GPIHBP1, OGFR, PILRB, ARG2, CXCL17, PPM1F, GFRA2, PADI2, RECK, CALB2, PCOLCE, HAGH, ALCAM, SFRP4, CSF3, GALNT7, CRYBB1, SFTPD, KDR, NPTX1, CBS, SERPINI2, CDC27, ADGRD1, BPIFB2, SPINK5, GRAP2, LPCAT2, ACYP1, ERP44, MMP1, ANGPT1, CILP, PLPBP, EPHB4, KYAT1, PEAR1, CDKN1A, APPL2, APOF, CD274, IL17RB, ANG, TJAP1, VEGFA, CAT, SMPDL3A, ACE, CLEC4M, ZFYVE19, RABGAP1L, EGLN1, MRC1, VEGFC, PLSCR3, ATP5IF1, PIGR, LRP11, RARRES2, IL1RAP, MYBPC2, ZPR1, FGF2, APEX1, TNFSF13B, PON1, MAPK9, CD40, HPGDS, PNLIPRP2, ACAN, CDH6, CCL11, SLURP1, SPINK6, SORBS1, EPGN, KIR3DL2, MICALL2, ADGRE5, TBCA, AAMDC, MTIF3, PCDH17, TNFRSF11B, SCG3, TNFRSF17, LTBR, ANKRD54, GBP1, REG1A, FABP3, TMEM25, FLT4, APRT, PRG3, VEGFB, LPL, MRI1, SRP14, STK4, PRTFDC1, UPB1, FXN, HRC, B4GAT1, CD164L2, CCL22, MDH1, SIRPB1, APOD, IQGAP2, KLK14, EHBP1, LIFR, CES2, IL32, IFNGR2, CIAPIN1, SPINT2, FST, TRIM21, NAGA, PIK3AP1, FIS1, CRELD1, IL6R, LGALS8, HJV, PTPRF, ERBB4, TXN, QDPR, TK1, PKD1, CCL4, PKLR, CSF1R, THY1, WFDC12, SULT1A1, CD1C, GGT1, DKK3, MMUT, ACVRL1, ALDH3A1, GPR15LG, EFNA4, GCHFR, TREM2, GPR37, EIF4G3, RPA2, FCER1A, F12, IL19, CGA, CFHR5, MYDGF, BTN1A1, VAMP8, PBXIP1, ACADM, CCL19, A1BG, C1QA, ADAMTSL4, NTRK3, ORM1, VAT1, CNTNAP2, LRG1, GRHPR, LIPF, NCF2, ADA2, EPHB6, ROBO1, ZP3, EDF1, PRSS2, BTN2A1, GNAS, CD55, TNFSF8, CYB5R2, FGF5, THTPA, HAVCR2, SAXO6, SERPINA12, NAP1L4, SERPINB1, IL5RA, AHSP, EVI5, IL20RB, SLC16A1, SLC39A5, ERI1, VPS4B, PCDHB15, LEPR, TREML2, ITIH5, SELE, ICOSLG, CPTP, GPHA2, NFATC1, SPRY2, SCGB3A2, IFNL1, EIF2AK2, PRELP, ADAMTS13, KEL, BCL2L15, LAIR1, FABP5, FCAR, APOA4, GLO1, TAB2, CEACAM16, HYAL1, RARRES1, GHR, KLK11, TXNDC15, IGSF9, SOD1, ASAH1, IGSF8, SHH, F11, CEACAM1, SPINK2, PSG1, CD72, SUSD5, CRNN, ARSA, PSRC1, LRIG3, FUOM, GLT8D2, COL3A1, AARSD1, SSC5D, ADM, TMED8, GOT1, LBP, INSL4, ASGR1, ALDH5A1, DCN, KIR3DL1, CTRC, DAG1, PCDH9, ITGB5, PKD2, C1orf56, RILPL2, RALB, ASAH2, MAVS, LCN2, CTRB1, F2R, RNASE6, REG3G, CA11, CHGA, AMIGO1, SNX9, CD300C, ROR1, MTSS1, AGR2, NMNAT1, PRSS22, F13B, DPP10, DNAJB14, OMP, YAP1, MAMDC4, HSPB1, ASGR2, LILRB5, GPA33, SERPINF1, SDHB, ADIPOQ, PPME1, CEP170, MARCO, SHPK, MFAP4, DNAJA4, MMP9, TGOLN2, AOC1, CD244, TMEM132A, TGM2, C1R, CHCHD6, PTPRH, S100A4, GP5, RABEPK, THOP1, HMCN2, ARFIP1, LYZL2, SCLY, RNASE10, MGLL, RNASE1, SFTPA2, APOBR, FSTL1, MEP1B, CD59, ECHDC3, ICAM5, PTGES2, ACOX1, GAS6, PROC, SH2B3, CDA, KLK4, EDAR, NRP2, WASF1, ADAMTS1, PRDX6, TSPYL1, CXCL14, BCAM, FOXJ3, CACNB3, TGFB1, ECE1, TFF3, NPC2, TBC1D17, MCEMP1, CST1, HPCAL1, CCN5, EDIL3, AHCY, MILR1, MDGA1, NSFL1C, GSTA3, SAA4, COMT, POSTN, IL1RN, MECR, PNLIPRP1, C4BPB, LTA4H, CARHSP1, PTX3, PAM, ITGAL, PAG1, KLK10, VSTM2L, PADI4, INSL5, CRHBP, COCH, CHMP6, S100A16, TBCB, FOLH1, LAMA4, CD14, MANSC4, STX4, LGALS4, CD300LG, PLA2G2A, ICAM4, SNX15, AMY2B, IL36A, CALCB, CLGN, FGFR2, C1QTNF6, SPRR3, CD160, PDCD5, ITGA5, PTGR1, FSHB, CLEC5A, DTD1, MEGF11, GHRL, SELPLG, MYO9B, LAMP3, PI3, SLAMF1, TRAF2, UROS, EBAG9, ELOA, SFRP1, HDDC2, PYY, NOTCH3, CST7, EREG, STAMBP, TNFAIP2, CD5L, BLMH, PIBF1, CYTL1, POMC, GDF15, TNFRSF21, PEPD, DPEP2, NCAM2, SETMAR, ST13, CD22, EPHA4, NELL1, JAM2, CTSL, CXCL10, KLRD1, EFEMP1, CRADD, MMP12, ITGA6, TTF2, ZBP1, F11R, HS6ST1, GC, CCL14, RASSF2, PCDH7, PROK1, PLXNB2, LCP1, PRR4, PM20D1, CD4, ESAM, DCXR, PKN3, CPVL, RBM17, CLEC14A, SNCA, INHBB, APOA1, IL17F, CCL7, FARSA, TRIM58, RET, CEACAM6, IL22, COL24A1, MUC16, FUCA1, DOK2, KLKB1, TNFSF10, COL1A1, LYPD3, PROS1, FAM20A, IL1R1, C9, IL17C, GZMH, NUDT5, EGFR, MCFD2, BST2, IGF1R, LYVE1, PVR, WFIKKN2, ART3, GALNT3, MITD1, TCN2, CELSR2, ENG, ACAA1, LPO, LYPD8, MINDY1, CASP7, PTPRC, FAM3D, AKAP12, GPC1, DKK1, PLXDC1, CD248, CLEC10A, IL18, SERPIND1, CC2D1A, SERPINA6, ACY1, CCL15, INSR, PAXX, ATOX1, SERPINC1, PDIA5, OMD, ITIH1, CERT1, MPO, CCL25, IL36R, PRAP1, IFIT3, VWF, PRSS27, SLC39A14, HSPB6, IL10RA, DNAJB1, FADD, RNASE3, LRRN1, APP, LAG3, OSTN, CD2AP, TFPI2, RILP, ACP5, SERPINB8, CD5, ACTA2, VSIG2, RALY, PSTPIP2, ARHGAP45, FCRLB, ITIH4, GSN, GNPDA2, ADAM15, OPLAH, UNG, ANXA11, MAPK13, LAP3, CALCOCO2, TFRC, SLAMF6, PDGFRA, SHISA5, BDNF, SEZ6L2, PECR, OXT, NPPB, AMY2A, ENPP7, CXCL1, CPA1, VSIG10L, KHK, CD101, SERPINB9, TNFRSF13C, PHYKPL, SESTD1, APCS, CGREF1, BLNK, NPTX2, TNFRSF8, TPPP3, ADH4, CD209, NOS2, ITPA, FBLN2, SLIT2, FCAMR, LUZP2, OGA, CCL20, TSC22D1, PLA2G15, TEX101, TNR, SULT2A1, CHAC2, CST6, CA2, LAMP1, ADAMTS4, IMPA1, HADH, TNFRSF10C, CST3, NAGK, CTSZ, SOD2, OCLN, SDC4, PILRA, PGD, MYOC, PFKFB2, CPE, HS3ST3B1, FCGR2B, AMIGO2, SIGLEC6, PTPRR, HSPG2, SERPINE1, PDLIM7, NEXN, LGALS3, ADAM9, ADGRE1, RGMB, FOLR1, SLC27A4, KIRREL2, PER3, GSTA1, DBI, PPP1R14A, MAD1L1, FKBP5, HBEGF, FLT3LG, AMN, PROCR, MANF, C2orf69, FBN2, ITGB7, WIF1, DKK4, IL33R, ITIH3, GP1BB, SPINK4, CA6, PACS2, CD27, ANGPTL1, CAPN3, AGRP, DNAJC6, VIT, CHCHD10, PRCP, GFRAL, COL9A1, HRG, SIGLEC8, FOXO1, FGR, CD33, TNFRSF1A, AHNAK, GLRX, ITGB2, FABP4, CFHR4, SLC4A1, CD79B, UBAC1, NFE2, S100A13, SPINT1, HEBP1, TXNRD1, HPSE, ADAM12, XCL1, SHBG, CX3CL1, MCEE, FUT8, UXS1, PLEKHO1, ENSA, TNFRSF14, ENO1, FOLR2, STC2, ST3GAL1, ERBB3, RAB2B, ICAM2, IFNG, TRDMT1, BPIFB1, RELT, RWDD1, REG1B, MAX, SNAP29, JAM3, XRCC4, NAA80, CPB2, KLK6, LRRC37A2, PCDH1, CCDC134, DKKL1, TMPRSS15, CAPG, BACC1, CPPED1, NBL1, PON3, CA4, EHD3, ARG1, FES, IL18R1, TP53, SPOCK1, NID2, CD109, ART5, CD83, PRDX5, AFAP1, LAMB1, TANK, CD46, PLTP, CNTN5, CHIT1, CNTNAP4, CXCL12, PIK3IP1, NT5C, SELL, EPHX2, VASH1, FCGR3B, PLB1, PPP2R5A, SUGP1, RRM2, EGFLAM, NTF3, TG, CLEC1A, C5, ANGPTL4, VSNL1, VNN1, CPQ, BOC, F2, MOCS2, CXCL6, PSMD9, HSD17B14, HDGFL2, BAIAP2, PDCD1, FAM171B, CES3, LILRB4, CPXM1, INPP5D, RBP1, DNPEP, IGFBP2, DCTPP1, FABP9, NOTCH2, COL6A3, DLK1, HNMT, APOA2, GPC5, HSPA2, CDH2, ADD1, HSBP1, IL18BP, WFDC2, CRACR2A, MSR1, CA1, NFASC, PCBD1, CD177, CNP, MIF, PDIA4, CEP20, CCL2, SORT1, PDIA3, ECHS1, RNF43, OLFM4, FGFBP2, AHSG, LPA, NAPRT, CRYM, ENPP6, RBKS, OSCAR, MERTK, ENTPD2, MMP3, ACOT13, FNDC1, CXCL11, CTSD, THBS2, CRISP3, CCL3, AMBN, ICAM3, UMOD, NADK, PRRT3, PLAT, SEZ6, SBSN, LRRFIP1, LILRA3, FCRL3, OLR1, MTHFSD, CTSS, CAMKK1, SERPINB5, NHERF2, DDAH1, SPINK8, ITGA11, CEACAM5, MAP4K5, ITPR1, FKBP1B, NELL2, GBP2, INPP1, NT5E, GPRC5C, TSPAN1, EGFL7, CD38, ABHD14B, CD200R1, YOD1, CTRL, CR2, CSF2, SMOC2, FCRL5, EGF, CELA3A, CD300LF, MSTN, IL31RA, BCHE, SEMA3F, APOC1, AXL, PGA4, TYRO3, C7, MIA, NRTN, DCTD, AMPD3, CD36, CXADR, CES1, SIGLEC1, PRSS53, FETUB, ADAMTS16, CA9, TLR4, SERPINA5, CD86, TP53I3, CDHR2, TEF, PDCD1LG2, DYNLT1, GIPC3, CDH5, LACTB2, AP1G2, KLK1, IL6ST, CSF1, EPHA1, HCLS1, SNAP25, PGLYRP1, PLA2G1B, ATXN3, CLEC11A, LTBP2, TIMD4, CALCA, MPI, CTBS, CANT1, SCAMP3, CRIP2, VWA1, GZMB, FCN1, SKAP1, PLXNA4, FGFBP1, LY9, CALCOCO1, USP8, SNED1, LMNB1, MINK1, GNLY, IGFBP1, PRDX2, HIP1R, GP2, STAB2, GART, MAMDC2, DTNB, SERPINA11, CD200, ADGRE2, BGLAP, MEGF9, BTD, TGFBR1, MAN2B2, CLIP2, LCN15, NID1, LRRC38, EPPK1, PTPRK, CD164, IL16, LILRA2, LXN, PLA2G10, CD207, RAB44, CTSV, SPESP1, SERPINA1, IL34, PHACTR2, DDC, LSP1, DNAJC21, TGFBR2, CBLN4, CASP10, GAL, SEL1L, MYOM3, NHLRC3, LHPP, GFRA3, FCN2, FHIT, FABP1, SPARC, TGFB2, DAPK2, CDCP1, KYNU, FCRL2, MSMB, VWC2, VWC2L, TPMT, RIDA, SPARCL1, PTPRM, SPINK1, KITLG, GRN, PENK, WARS1, TF, DNER, USP28, TREH, PRSS8, KLK13, GFAP, CKAP4, IGDCC4, TBC1D23, SDK2, RABEP1, EIF2AK3, IPCEF1, RNASET2, GIMAP7, GRPEL1, SERPING1, AGRN, DSG4, TNC, SELP, NFU1, TCTN3, ANXA2, CNTN4, ANGPTL3, S100A14, GORASP2, ACHE, CLMP, C3, CCL26, MAN1A2, FAP, COL15A1, BST1, TYMP, LILRA5, IL2RA, CCL18, SPON2, IFNGR1, IL7R, IL1R2, LECT2, LMNB2, HSDL2, TIMP4, ERMAP, PRDX1, NPTXR, PMS1, TNFSF11, RAPGEF2, SCARF1, CFH, CPB1, AP3B1, RBP7, NUCB2, CCDC80, FAM3B, SIRPA, ODAM, WFDC1, NFKBIE, B4GALT1, DPP4, TEK, ADGRG1, SEMA6C, DRAXIN, GIMAP8, RNASEH2A, LY96, MFGE8, TNFRSF11A, IGFBP6, SIGLEC5, CNPY4, IL4R, PHLDB1, EFCAB14, EDDM3B, EPO, CD226, AMBP, IFI30, CXCL13, ALPP, OMG, RIGI, CRISP2, VSTM1, REEP4, ITGB6, SCGB3A1, CCS, PAFAH2, PCDH12, SEPTIN8, ASPN, WASF3, CNTN3, SPINT3, MZB1, DNPH1, VCAM1, CNTN2, CHI3L1, DDHD2, MASP1, DECR1, CRTAC1, CD74, BMP10, CD34, PRKAB1, ING1, MLN, CD300E, TPSD1, CHAD, DNMBP, ADAMTSL5, LCAT, BTN3A2, CD8A, SLAMF8, FAM13A, CENPF, CTSC, C6orf58, HEXIM1, PTPRZ1, C1S, LTBP3, CASP9, MUC2, ICAM1, TRIM5, ST6GAL1, SLITRK1, TPSAB1, NOS1, TXNDC9, EPHA2, KRT19, ZBTB17, IDO1, AKR1B1, NAAA, RNF149, CTSF, CCL28, TNFRSF12A, CREG1, CLEC12A, MBL2, ESM1, CDNF, HEG1, OPTC, METAP1D, TDRKH, PTPRN2, DCBLD2, DCC, CACYBP, SPTLC1, PDGFRB, PAMR1, FLT3, NME3, CXCL8, VASN, CLEC1B, SIRT2, BID, DPY30, BLVRB, LRPAP1, OGN, FDX1, PGLYRP4, PPIE, PMM2, PVALB, CPXM2, PPP1R14D, PRND, DSG3, TACC3, SERPINF2, TNFSF12, IL15RA, PLAU, PDZD2, KLK3, AREG, VSIR, AGT, ACRV1, RANBP1, JPT2, SHMT1, INHBC, CD48, EZR, COL2A1, TPK1, CEACAM21, DSCAM, TNFRSF6B, KLK12, PTN, FAM3C, SUSD4, DDT, DLL1, CD58, SPP1, TDP1, CEP112, ENTPD5, FKBP4, HIP1, QPCT, S100A11, MATN3, NRCAM, CEBPB, GP6, FCER2, TNFRSF4, CHGB, PLIN3, SMPD3, BCAN, LEFTY2, STX7, SCN4B, IL10RB, SAT2, ESYT2, COMMD1, GBP4, LAYN, S100P, CTF1, SERPINA9, TNFSF14, ROBO4, CRH, PNMA1, NECTIN4, MST1, TGFBI, AFP, KLK15, MMP8, CCL16, CPM, SIGLEC7, AHNAK2, FTCD, NEO1, PTH1R, FAS, TNFSF13, LRRC25, ITGBL1, ARSB, PEBP1, NUDT2, EFHD1, CLU, PSAPL1, IGFBPL1, COL18A1, ATRAID, ASRGL1, NAGPA, THSD1, TNFAIP8, GUCA2A, BTC, PSME2, BOLA1, GSTP1, PALM2AKAP2, MMP10, CCL13, ROBO2, TMPRSS11D, CTSB, F10, CSF2RB, PSCA, GAS2, CCN2, UROD, CRYZL1, SF3B4, MEP1A, SPRED2, TMPRSS5, TLR3, SERPINE2, CLSTN3, ANXA10, NCS1, PBLD, LRTM2, SV2A, CDH3, SMAD3, CDH23, BACH1, CD28, NIT1, SMOC1, NUMB, GRIK2, YJU2, HGFAC, WASHC3, MESD, NUDT16, CTSE, ATXN2L, GUSB, MELTF, PARK7, KIR2DS4, IL36G, RSPO1, SEMA4D, PXDNL, MET, SERPINH1, BMP6, LY6D, DPEP1, CR1, TIMM10, TLR1, GRP, GGH, BAG3, FCRL1, RPL14, TIGAR, MATN2, VAV3, PAPPA, CXCL5, B3GNT7, CCL23, MCAM, S100A3, IST1, HS1BP3, FN1, NPL, CD6, SERPINB6, ENPP2, PF4, GDNF, HMBS, FABP6, CDHR1, DPP6, MTHFD2, IL12RB1, GMPR2, IFNLR1, QSOX1, MEPE, TFF2, ENAH, ADAMTS8, PYDC1, PSAP, ABL1, LGMN, TACSTD2, C1RL, NHERF1, VGF, SLMAP, CDON, CA12, CA5A, ULBP2, C1orf116, VSIG10, NOMO1, FKBP7, SIGLEC9, SELENOP, CIT, ARL2BP, LAIR2, LGALS9, SLITRK6, SPON1, CEP85, APOL1, GIPC2, CCN3, DUSP29, LGALS1, BNIP3L, LONP1, CDH1, GRK5, TFPI, AKR7L, ENDOU, CA13, DHRS4L2, DNM1, CFI, ADA, KIT, PPCDC, TTR, NIT2, SCGB1A1, SAMD9L, CD300A, CHMP1A, IL12B, CPA4, PGLYRP2, HMOX2, PCSK9, GMFG, OTOA, HYOU1, F7, CSPG4, ADAM8, LYSMD3, C2CD2L, WNT9A, FCGR2A, CASP8, LATS1, TYRP1, PGF, PRKAR2A, CDH15, CDH17, OSMR, HMOX1, SNX18, IL17RA, SUMF1, NPPC, COL4A1, RAB6A, CCN4, GALNT2, C1QTNF1, GFER, NT5C3A, PLCB2, THBD, PI16, CXCL9, TMSB10, SCRN1, ADAM22, GLB1, GCLM, KLRB1, LDLRAP1, ACRBP, PRKD2, FOLR3, IGFBP7, TMEM106A, C1QTNF5, SCARA5, NUB1, COL28A1, DBN1, SCG2, ISLR2, SORCS2, ITGA2, IL22RA1, CCN1, CRTAM, DARS1, ANGPT2, RTN4R, PZP, ZBTB16, RPE, ISM1, CEACAM8, HDGF, RLN2, VTI1A, BMPER, SERPINA3, PRTG, TCN1, GALNT10, SPAG1, GGCT, CRELD2, AIF1L, NPDC1, F3, CLEC3B, CD84, GCNT1, AOC3, TAFA5, STC1, NCR3LG1, LYAR, S100A12, GALNT5, ERN1, PSME1, CRYGD, RGMA, ABO, CD276, GFRA1, KIAA0319, CD80, COQ7, LMOD1, IGFBP3, GSTM4, CFHR2, SEC31A, TRIM25, DBNL, CCL24, SEMA7A, CASP1, FGFR4, LILRB2, IGSF3, CA14, ACY3, DNAJB6, SCRG1, CMC1, PARD3, OBP2B, SLAMF7, THPO, VCAN, SUSD2, TBCC, SIAE, GMPR, ARHGEF5, TNN, ADAM23, EXTL1, DSG2, ANKMY2, RNASE4, BRSK2, TARBP2, REN, CALB1, GM2A, PTGDS, ANXA3, BCAT1, GASK1A, MAP2K1, IGHMBP2, THBS4, DSC2, PRKG1, IMMT, TXNDC5, RETN, LY75, CCDC50, CSTB, REG4, CXCL16, KAZALD1, FABP2, ANXA5, RTBDN, C1QL2, SIGLEC10, SCGN, WWP2, DPT, CEP152, ADAMTS15, DBH, BPIFA2, CNTN1, AKR1C4, NPY, PINLYP, MTUS1, SUMF2, GPNMB, GSTT2B, SDCCAG8, SEPTIN9, AKT3, FGF23, ARHGEF10, CCL17, STAT2, ARHGAP25, REG3A, SGSH, SFTPA1, TIPE2, IRAK4, PXN, CRIPTO, CLIC5, FGA, CEACAM19, COMP, TNFRSF1B, MYOM2, ELN, MEGF10, MB, PLAUR, SCARF2, TFF1, LGALS3BP, ARB2A, P4HB, KIR2DL3, FLRT2, MAP2, SLA2, NTRK2, IGF2R, MDK, HGF, PDZK1, ITGAV, CPA2, TOR1AIP1, GGT5, PLG, KRT18, CEACAM20, PTPRB, STX8, APBB1IP, C1QTNF9, VAMP5, GIT1, ANGPTL7, TGFA, CHRDL2, SH3GLB2, CTSO, FGL1, FRZB, KLB, OXCT1, ERBB2, MME, PRG2, IL7, FGFBP3, NCAN, PLA2G7, SMPD1, ENO2, VCPKMT, MAPKAPK2, ENTPD6, PON2, RSPO3, CAPS, FBP1, KIF1C, GOLGA3, MSRA, ADGRB3, DRC8, KLK7, CEMIP2, SH3BP1, SORD, CTHRC1, SEZ6L, SIL1, ADH1B, ENPP5, SERPINA4, GSR, ASPSCR1, NOTCH1, CLPS, FCRL6, KRT5, TGFBR3, KLRK1, VNN2, PTPRS, SCARB2, CD70, ANXA4, FXYD5, CASP3, DTX3, ITGAM, SOD3, KLRF1, APOE, TNFRSF13B, BAMBI, PARP1, TIMP2, CETN3, MMP7, GLRX5, HAVCR1, SERPINI1, IDI2, KLK8, IGSF21, DPP7, CCL8, CBLIF, EDN1, ATRN, FURIN, CTSH, TSPAN8, GZMA, CRIM1, NCAM1, CPOX, ANPEP, FGF21, EFNA1, PODXL, GP1BA, MUC13, SWAP70, MGMT, MXRA8, ENO3, C19orf12, MMP13, TIE1, PMVK, NFKB1, NMI, BANK1, UNC5D, KIFBP, AFM, DAPP1, C8B, PTS, SDC1, DDI2, CLEC4G, TPP1, SNCG, ECM1, NINJ1, PDE5A, CLEC7A, TIMP3, RTN4IP1, STX16, BCL2, SSC4D, APOH, SCPEP1, CD302, NCR1, LILRA6, CCL5, ADAMTSL2, VMO1, ALDH1A1, LZTFL1, PDGFC, CSF3R, TCL1A, NPHS1, IL17D, CCL27, CLSTN2, SUSD1, PAEP, GNPDA1, CST5, TNFRSF19, CWC15, MPHOSPH8, CEP43, CA3, RRM2B, LRIG1, GGACT, SOST, CNDP1, CELA2A, ECI2, AGXT, COL5A1, NECTIN2, PSMG4, ENTR1, PCBP2, TNFRSF9, NRP1, TST, IL10, TSPAN15, TINAGL1, TNFRSF10B, IGFBP4, IFNAR1, NXPH3, PCSK7, ACADSB

Column: pr5c00148_si_002.xlsx-Supplementary_Table_5-Unnamed_3
Genes (25): NELL1, CTSF, SCARF2, CFI, MMP12, TLR1, TNFRSF11B, CRNN, TNFRSF9, GMPR, CD33, BPI, DLK1, CLSTN2, PARK7, HYAL1, FAIM, CCL21, MAX, LY9, INHBC, MMP8, S100A7, MATN3, CRIPTO

Column: pr5c00148_si_002.xlsx-Supplementary_Table_5-Unnamed_5
Genes (41): PILRA, CD33, NME4, CTSF, TNFRSF9, TRDMT1, BPI, CNTNAP2, SCARF2, CCDC134, CTSD, CRNN, MAX, IL12B, GSTP1, PNLIPRP1, TNFRSF11B, SELP, CCL21, PARK7, CLSTN2, PCYOX1, NELL1, CRIPTO, DLK1, HYAL1, S100A7, LY9, SIGLEC9, INHBC, FAIM, ENTPD6, MAPK12, CFI, FKBP1B, TLR1, MATN3, GMPR, MMP12, P4HB, MMP8

Column: pr5c00148_si_002.xlsx-Supplementary_Table_6-Unnamed_1
Genes (23): TNFRSF9, FAIM, PARK7, SCARF2, TLR1, CRIPTO, MAX, DLK1, BPI, MMP12, NELL1, CLSTN2, MMP8, TNFRSF11B, INHBC, CTSF, CCL21, MATN3, HYAL1, CFI, LY9, CRNN, GMPR
